Paper: PMC11829375
Source: Rummagene, which extracts columns of genes from supplementary tables. Genes are given as human symbols even where the study used another organism, and not in the table's order.

Column: 12967_2025_6202_MOESM1_ESM.docx-0-Gene_Name
Genes (14): DLAT, FBP1, HK2, HK3, IGF1, IGFBP3, IRS2, PCK1, PDK3, PFKFB2, PGK1, PGM2, PRKAA1, TKTL1

Column: 12967_2025_6202_MOESM1_ESM.docx-0-Gene_Name_1
Genes (14): ADPGK, G6PC2, GALM, GAPDH, GCK, OGT, PCK2, PGM2L1, PPARA, PPARGC1A, RANBP2, RGPD1, SLC25A13, SLC37A4

Column: 12967_2025_6202_MOESM1_ESM.docx-2-Gene
Genes (6): ADPGK, HK2, IRS2, PGM2, SLC25A13, ZNRF2
